Paper: PMC8406279
Gene lists read by software from the paper's tables and supplementary files (Rummagene). Names were converted to human gene symbols, whatever the organism studied; row order is not kept.

Column: mbio.01816-21-sd002.xlsx-DataSetS2-Description_These_data_correlate_with_Fig_8B_C_D_and_Fig_11_This_sheet_lists_genes_down-_or_upregulated_at_least_2-fold
Genes (478): A2M, ABCB1, ABLIM3, ACSL3, ACSL4, ACTA2, ACTC1, ACTG2, ADAM19, ADAM33, ADGRE2, ADGRL4, AFF3, AHI1, AKR1C1, AMIGO2, ANGPTL4, ANPEP, ANTXR2, APOE, APOL1, APOL3, APOL6, APP, ARC, ARL4A, ARVCF, ATF3, ATOH8, ATOSA, ATP6AP2, AXIN2, B2M, BAMBI, BBC3, BCAR3, BCOR, BDKRB1, BEST1, BHLHE40, BIRC3, BMF, BMP4, BMPER, BTG2, C11orf96, C4BPA, C4BPB, CAPS, CARD14, CASP4, CASP9, CAVIN2, CCDC24, CCDC3, CCDC80, CCDC85A, CCL5, CCN3, CCN5, CCNE1, CD55, CD63, CD83, CDKN1A, CDKN1C, CDKN2AIP, CEMIP, CEP85L, CES1, CETP, CFD, CH25H, CHAC1, CHRDL2, CHRNA9, CHST13, CLDN1, CLIC1, CLIC3, CLIC4, CLIC6, CLU, CNN1, CNR1, COL12A1, COL14A1, COL3A1, COL4A3, CORO6, CPA4, CREB5, CREBRF, CRISPLD2, CRYAB, CSRNP1, CTHRC1, CXCL1, CXCL16, CXCL8, CYLD, CYP24A1, DAPK2, DAPL1, DCLK1, DDB2, DDX60, DENND3, DEPTOR, DHRS7C, DHX58, DKK1, DLX3, DMBT1, DMD, DNAJB1, DNAJB2, DNMT3A, DOK7, DSG2, DUSP2, DUSP5, DUSP6, DUSP8, EDN1, EDN2, EEPD1, EFNA1, EFR3A, EFR3B, EGR1, ELF3, ELL2, ELN, ENC1, ENO2, EREG, ETV4, ETV5, EVA1B, F2R, F3, FAM110B, FAM163A, FAM86B2, FDXR, FGF22, FGFBP1, FGFBP3, FGFR2, FLRT3, FOS, FOSB, FOSL1, FOXO1, FOXO6, FRMD6, FRY, FST, FZD1, FZD7, G0S2, GADD45A, GALNT2, GALNT3, GAS2L3, GASK1B, GBP1, GBP2, GBX2, GCNT1, GJB3, GNG2, GPAT3, GPAT4, GPER1, GPNMB, GPR3, GPRIN3, GRB7, GSDME, GSN, H1-2, H1-4, H2BC18, H2BC21, H2BC5, H4C8, HDAC9, HERC3, HERC5, HES1, HHIP, HIVEP2, HLA-A, HLA-B, HLA-C, HLA-F, HMCN1, HMGA2, HPGD, HSPA1A, HSPA1B, HSPA2, HSPA6, IFI44, IFIH1, IFIT1, IFIT2, IFIT3, IGFN1, IL11, IL1A, IL1RAP, IL27RA, IL33, IL36R, IL4R, IL7R, IRAK2, IRF1, IRF2BPL, ISG15, ITGA2, ITGA5, ITPR2, ITPRIP, ITPRIPL2, JUNB, KBTBD11, KBTBD8, KCNH5, KCNJ6, KCNK2, KCNMB4, KCNQ1, KDM7A, KLF10, KLF5, KLRG2, KRT14, KRT15, KRT16, KRT19, KRT34, KRT81, KYNU, LAMB1, LANCL3, LAPTM4A, LARP1B, LCAT, LDB3, LGALS3, LGR5, LIMS2, LIPG, LMNTD2, LRP1, LRRC15, LRRC73, LRRK2, LSMEM1, LTBP2, LURAP1L, LYPD3, LYST, MAFB, MAFF, MALL, MAOB, MAP2K4, MAPK8IP2, MBNL2, MDGA1, MEOX1, MFSD2A, MICAL2, MME, MMP24, MSLN, MSX1, MSX2, MTHFR, MYO16, MYO7A, NAV1, NCEH1, NECTIN1, NFE2, NFKB1, NFKB2, NFKBIA, NFKBIE, NGF, NID2, NIPAL4, NKAIN2, NOCT, NOXA1, NPAS2, NPTX1, NR1D1, NR1D2, NR4A2, NR4A3, NRCAM, NRXN3, NT5E, NUAK2, NUP43, NUPR1, OAS1, OAS2, OASL, OGDHL, OPTN, OSBPL6, PARD6A, PDE1C, PDGFB, PDZD2, PELI3, PER1, PER2, PFKFB2, PHACTR2, PHLDA1, PHLDA3, PI3, PIDD1, PIGZ, PIWIL3, PKP1, PLA2G4C, PLAAT4, PLAC9, PLCB4, PLEKHA4, PLEKHB1, PLK2, PLPPR3, POLR3G, PORCN, PPL, PPM1J, PPP2R2B, PRDM1, PRKAA2, PRKAG2, PRKCA, PROB1, PRR36, PRRG1, PRRT2, PRSS16, PRSS23, PSG4, PSMB8, PSMB9, PTGER2, PTGES, PTGS1, PTGS2, PTH2R, PTHLH, PTPRB, RAB30, RASD1, RASSF6, RBM20, RCAN2, RCN2, RDH10, REL, REPS2, RFLNB, RHPN1, RIGI, RIMS3, RNF125, ROGDI, RPGR, RPS27L, RUNDC3B, RUNX1, S100P, SAMD9, SCCPDH, SCG2, SCN1A, SCN4A, SDR16C5, SELPLG, SEMA4B, SEMA6B, SEPTIN4, SETDB2, SFN, SH2B3, SH3TC2, SHC1, SHROOM3, SIGLEC1, SLC16A6, SLC26A2, SLC2A12, SLC2A3, SLC2A5, SLC35F3, SLC47A2, SMOX, SOCS2, SOWAHC, SOX13, SOX9, SPDYE2, SPEG, SPOCD1, SPOCK1, SPRED1, SPRED2, SPRY2, SRPX, SSR4, ST3GAL4, STAMBPL1, STAT1, SV2B, SYTL5, TAP1, TBX2, TBX3, TCEA3, TEF, TEK, TENT5B, TFPI2, TGFB2, TGM1, TGM2, THSD4, TLR6, TMEM17, TMEM217, TMEM25, TMEM51, TMEM87B, TMTC1, TMTC2, TNF, TNFAIP2, TNFAIP3, TNFRSF12A, TNFSF10, TNFSF4, TNIK, TNNC1, TOGARAM2, TP53, TP53INP1, TRAF1, TRANK1, TRIM22, TSPAN33, UBASH3B, UPK3B, VEGFC, WARS1, WFDC1, WNK4, XK, YPEL3, ZBTB10, ZFP36, ZMAT3, ZNF365, ZNF620

Column: mbio.01816-21-sd002.xlsx-DataSetS2-Unnamed_1
Genes (479): A2M, ABCB1, ABLIM3, ACSL3, ACSL4, ACTA2, ACTC1, ACTG2, ADAM19, ADAM33, ADGRE2, ADGRL4, AFF3, AHI1, AKR1C1, AMIGO2, ANGPTL4, ANPEP, ANTXR2, APOE, APOL1, APOL3, APOL6, APP, ARC, ARL4A, ARVCF, ATF3, ATOH8, ATOSA, ATP6AP2, AXIN2, B2M, BAMBI, BBC3, BCAR3, BCOR, BDKRB1, BEST1, BHLHE40, BIRC3, BMF, BMP4, BMPER, BTG2, C11orf96, C4BPA, C4BPB, CAPS, CARD14, CASP4, CASP9, CAVIN2, CCDC24, CCDC3, CCDC80, CCDC85A, CCL5, CCN5, CCNE1, CD55, CD63, CD83, CDKN1A, CDKN1C, CDKN2AIP, CEMIP, CEP85L, CES1, CETP, CFD, CH25H, CHAC1, CHRDL2, CHRNA9, CHST13, CLDN1, CLIC1, CLIC3, CLIC4, CLIC6, CLU, CNN1, CNR1, COL12A1, COL14A1, COL3A1, COL4A3, CORO6, CPA4, CREB5, CREBRF, CRISPLD2, CRYAB, CSRNP1, CTHRC1, CXCL1, CXCL16, CXCL8, CYLD, CYP24A1, DAPK2, DAPL1, DCLK1, DDB2, DDX60, DENND3, DEPTOR, DHRS7C, DHX58, DKK1, DLX3, DMBT1, DMD, DNAJB1, DNAJB2, DNMT3A, DOK7, DSG2, DUSP2, DUSP5, DUSP6, DUSP8, EDN1, EDN2, EEPD1, EFNA1, EFR3A, EFR3B, EGR1, ELF3, ELL2, ELN, ENC1, ENO2, EREG, ETV4, ETV5, EVA1B, F2R, F3, FAM110B, FAM163A, FAM86B2, FDXR, FGF22, FGFBP1, FGFBP3, FGFR2, FLRT3, FOS, FOSB, FOSL1, FOXO1, FOXO6, FRMD6, FRY, FST, FZD1, FZD7, G0S2, GADD45A, GALNT2, GALNT3, GAS2L3, GASK1B, GBP1, GBP2, GBX2, GCNT1, GJB3, GNG2, GPAT3, GPAT4, GPER1, GPNMB, GPR3, GPRIN3, GRB7, GSDME, GSN, H1-2, H1-4, H2BC18, H2BC21, H2BC5, H4C8, HDAC9, HERC3, HERC5, HES1, HHIP, HIVEP2, HLA-A, HLA-B, HLA-C, HLA-F, HMCN1, HMGA2, HPGD, HSPA1A, HSPA1B, HSPA2, HSPA6, IFI44, IFIH1, IFIT1, IFIT2, IFIT3, IGFN1, IL11, IL1A, IL1RAP, IL27RA, IL33, IL36R, IL4R, IL7R, IRAK2, IRF1, IRF2BPL, ISG15, ITGA2, ITGA5, ITPR2, ITPRIP, ITPRIPL2, JUNB, KBTBD11, KBTBD8, KCNH5, KCNJ6, KCNK2, KCNMB4, KCNQ1, KDM7A, KLF10, KLF5, KLRG2, KRT14, KRT15, KRT16, KRT19, KRT34, KRT81, KYNU, LAMB1, LANCL3, LAPTM4A, LARP1B, LCAT, LDB3, LGALS3, LGR5, LIMS2, LIPG, LMNTD2, LRP1, LRRC15, LRRC73, LRRK2, LSMEM1, LTBP2, LURAP1L, LYPD3, LYST, MAFB, MAFF, MALL, MAOB, MAP2K4, MAPK8IP2, MBNL2, MDGA1, MEOX1, MFSD2A, MICAL2, MME, MMP24, MSLN, MSX1, MSX2, MT-CO3, MT-ND6, MTHFR, MYO16, MYO7A, NAV1, NCEH1, NECTIN1, NFE2, NFKB1, NFKB2, NFKBIA, NFKBIE, NGF, NID2, NIPAL4, NKAIN2, NOCT, NOXA1, NPAS2, NPTX1, NR1D1, NR1D2, NR4A2, NR4A3, NRCAM, NRXN3, NT5E, NUAK2, NUP43, NUPR1, OAS1, OAS2, OASL, OGDHL, OPTN, OSBPL6, PARD6A, PDE1C, PDGFB, PDZD2, PELI3, PER1, PER2, PFKFB2, PHACTR2, PHLDA1, PHLDA3, PI3, PIDD1, PIGZ, PIWIL3, PKP1, PLA2G4C, PLAAT4, PLAC9, PLCB4, PLEKHA4, PLEKHB1, PLK2, PLPPR3, POLR3G, PORCN, PPL, PPM1J, PPP2R2B, PRDM1, PRKAA2, PRKAG2, PRKCA, PROB1, PRR36, PRRG1, PRRT2, PRSS16, PRSS23, PSG4, PSMB8, PSMB9, PTGER2, PTGES, PTGS1, PTGS2, PTH2R, PTHLH, PTPRB, RAB30, RASD1, RASSF6, RBM20, RCAN2, RCN2, RDH10, REL, REPS2, RFLNB, RHPN1, RIGI, RIMS3, RNF125, ROGDI, RPGR, RPS27L, RUNDC3B, RUNX1, S100P, SAMD9, SCCPDH, SCG2, SCN1A, SCN4A, SDR16C5, SELPLG, SEMA4B, SEMA6B, SETDB2, SFN, SH2B3, SH3TC2, SHC1, SHROOM3, SIGLEC1, SLC16A6, SLC26A2, SLC2A12, SLC2A3, SLC2A5, SLC35F3, SLC47A2, SMOX, SOCS2, SOD2, SOWAHC, SOX13, SOX9, SPDYE2, SPEG, SPOCD1, SPOCK1, SPRED1, SPRED2, SPRY2, SRPX, SSR4, ST3GAL4, STAMBPL1, STAT1, SV2B, SYTL5, TAP1, TBX2, TBX3, TCEA3, TEF, TEK, TENT5B, TFPI2, TGFB2, TGM1, TGM2, THSD4, TLR6, TMEM17, TMEM217, TMEM25, TMEM51, TMEM87B, TMTC1, TMTC2, TNF, TNFAIP2, TNFAIP3, TNFRSF12A, TNFSF10, TNFSF4, TNIK, TNNC1, TOGARAM2, TP53, TP53INP1, TRAF1, TRANK1, TRIM22, TSPAN33, UBASH3B, UPK3B, VEGFC, WARS1, WFDC1, WNK4, XK, YPEL3, ZBTB10, ZFP36, ZMAT3, ZNF365, ZNF620
